Paper: PMC5596428
Gene lists read by software from the paper's tables and supplementary files (Rummagene). Names were converted to human gene symbols, whatever the organism studied; row order is not kept.

Column: cdd201792x12.xls-Sheet0-Supplematary_Table_1
Caption: Click here for additional data file
Genes (26): ACVR1 ACVR2A BCL2 BMP4 BMP7 FOS HNF4A MAP2K4 MAP2K6 MAPK14 MAPK8 MAPK9 PIAS4 PMEPA1 RAF1 RRAS SERPINE1 SMAD3 SMURF1 TAB1 TGFB1 TGFB3 TGFBR1 TGFBR2 TRAF6 VDR
